Gene lists read by software from the paper's tables and supplementary files (Rummagene). Names were converted to human gene symbols, whatever the organism studied; row order is not kept.

Genes (60): HDAC3, RBX1, DPF1, RAB7A, CYP27A1, MYC, MSH2, IRF2BP2, ATP6AP2, RAB5C, CDC42, CLDN14, SMC3, PFN1, GRIN2B, ITGA4, CFL1, ADAMTS5, CAP1, FBXO6, ATP6V1B2, HSD17B12, IRAK2, TRIM25, ODC1, NCKAP1, PPP1R10, JAM2, TOM1, AKR1C4, STX17, ATP1A1, TYRO3, DLG4, DIAPH1, TRPM8, MED4, FZD1, LONP1, SAR1A, GNG13, ITGB5, COPB1, COPG1, PIK3CG, SCUBE1, ITGAV, PDE4C, TRAF3, MAP3K13, STX5, CSK, PSMA1, SAP30, ACTR3, SMG1, VPS39, CYP26C1, PRPF19, MAX
Column: msb20117-s4.xls-data-NCBI_Gene_symbol
Caption: Table SIV

Genes (292): SREBF1, GRIN2C, SMC3, APOL2, EXOC8, IRF2BP2, GPR84, TRIM26, HGFAC, PLXDC2, CYP26B1, MAGI3, IRAK2, EPB41L1, OPTN, IFNAR1, BCAM, DIAPH3, ABL1, DTX2, SPATA20, ODC1, SHANK1, RNF150, BRS3, ESRRA, SMG1, TRPM8, PLCZ1, UBE3C, RAB5C, ITGB2, GNA12, ITGA4, COPG1, ATRNL1, MCHR1, ITGB1, AJAP1, MPRIP, PIK3R3, DIAPH1, SSH3, GNAT1, USP11, PRPF19, CDKN2D, GABRB2, COL7A1, CDC42SE2, GALK1, ADAMTS5, CERKL, FZD1, RAD9A, PCDH10, PLEKHM2, PLPP3, NSG1, EXOC7, SCUBE1, RPA1, RETN, ARFGEF1, LAMTOR3, MTMR14, CDC42, KIF4B, UGGT1, PPP1R12B, MSH2, UNC5A, GK5, PLA2G2D, HERC6, IQGAP1, LYPD5, CDKL4, ARFGEF2, UCHL5, SPTB, PFN1, KAT6A, CALM2, CD163, F7, MAX, VPREB1, PPP1R10, RAB7A, NCKAP1, CFL1, EPS8L1, AHCYL1, PPP1CB, IL1A, ROBO1, DIO3, WTAP, ERN1, MYC, TBK1, JOSD2, JAM2, RAB40C, RNPEP, ADCY5, TOM1, PLAAT2, CYP27A1, IL17RE, XPOT, DVL3, TICAM1, GTF2H1, SNED1, ARF1, MED4, PDE6B, AKR1C4, LPA, ACTR3, CFL2, DPF1, PSMB7, ACOX1, ARCN1, COPA, NEK5, TBL3, CD248, PSMB8, COPB2, GNA13, RIPK1, ITGAV, SLC35B2, AURKA, RHOA, TXN2, HDAC3, SLC25A12, MTMR12, FKBP4, MYO3A, OR11A1, CNTNAP1, IRS1, ARSF, PSMB3, RTN4RL2, DGKH, TUBA4B, PSMA1, CSK, MRC2, MAS1L, NRDC, MMS19, PROCA1, PLK3, NUCKS1, SLA2, DOK4, CYP26C1, L1CAM, AATF, CLDN14, USP8, SC5D, SAR1B, CAV2, ALPG, ARHGAP35, GNB1L, EGLN2, ARF6, TRAF3, DNAJC13, FDXR, MMP8, TAF3, CORIN, GRB7, COPB1, SPSB3, TLE5, IL31RA, SLC52A1, SAP30, SNAP23, MUC5AC, ARSI, GIT1, TYRO3, STX17, SYNJ1, FCSK, SHARPIN, TRIM25, GNG13, GAB1, KCNU1, FLCN, RGS19, LIPG, DLG4, GRAMD1B, MAST4, MAP1LC3B, MAFK, SLC25A16, PIK3CG, RASGRF1, CRHR1, SEC13, MPP1, DNASE2, S1PR4, PSMA3, QSOX1, PAK1, GPR50, ZNRF4, PDE4C, TXNDC12, TSPO, ADAM10, CRYZ, GRIN2B, IL18RAP, RIPK2, VPS39, MINDY3, MLLT1, TRAPPC4, ATP1A1, IBSP, MAP3K5, CDHR1, RGS5, GIT2, SEMA3G, PTK2B, SEC23B, MAP3K13, TTBK2, HSD17B12, C7, MINPP1, GNA14, FBXO6, LRP4, MORC4, SNRNP70, USP9X, IRAK1BP1, AVPR1B, ATP6AP2, LIMK1, CRYZL1, ITGB5, ATP6V1B2, LONP1, ACTR2, PHF20L1, CARD11, RC3H1, RBX1, VAV2, GPA33, STX5, KIF27, SEC23A, KIF20A, UQCRC1, PPP2R3A, ALG6, SIRPG, KCNC1, CAP1, TLR8, NUF2, PEA15, RPS6KA5, STK35, GRINA, WNT3A, TBC1D22A, APC, TRIB2, PDIK1L
Column: msb20117-s5.xls-Sheet1-Gene
Caption: Table SV

Genes (293): COPG1, CD163, HSD17B12, USP9X, CSK, ARHGAP35, ODC1, ITGB1, TRIB2, EPB41L1, CAV2, IRF2BP2, KIF4B, ATP6V1B2, PPP1R12B, RAB7A, TBC1D22A, DTX2, EGLN2, PSMB8, RNF150, AKR1C4, SIRPG, CDKN2D, MTMR12, PDIK1L, MAGI3, SAP30, MINDY3, XPOT, L1CAM, GRINA, PLK3, TRIM25, DNAJC13, ARSI, SPATA20, PLXDC2, CRYZL1, MCHR1, MAX, HGFAC, UQCRC1, STX5, AJAP1, IL1A, CDC42SE2, LIMK1, PFN1, DIAPH3, MAP3K13, CALM2, UCHL5, GNA12, NSG1, PIK3CG, MTMR14, LONP1, ARFGEF2, IL18RAP, MINPP1, NEK5, GALK1, FBXO6, GPA33, RHOA, TLE5, ALG6, ABL1, ADAM10, COL7A1, JAM2, MED4, IBSP, AVPR1B, QSOX1, KCNU1, DGKH, GK5, FKBP4, PLEKHM2, RNPEP, SSH3, CFL2, FZD1, RBX1, CDKL4, MMS19, GNA13, ARF1, CORIN, OR11A1, C7, HDAC3, RETN, RIPK1, GNG13, SLC35B2, PIK3R3, GNAT1, WTAP, PLA2G2D, FDXR, SAR1A, MSH2, ESRRA, ARCN1, MYO3A, F7, TRAF3, SHARPIN, PSMB3, SNRNP70, GNA14, SREBF1, APC, TRAPPC4, NUCKS1, CRYZ, EXOC7, GRB7, CERKL, ACTR3, SPSB3, MAP1LC3B, PHF20L1, SEMA3G, COPB2, ROBO1, TBK1, VPS39, LPA, MAST4, PLCZ1, CLDN14, TSPO, RPS6KA5, UBE3C, PAK1, CYP26C1, ATRNL1, MLLT1, IRS1, BRS3, RAB5C, PSMB7, PRPF19, PPP1R10, MRC2, S1PR4, GRAMD1B, GIT1, LRP4, MMP8, USP8, MPRIP, HERC6, RTN4RL2, MYC, ARF6, ERN1, SAR1B, DNASE2, TXNDC12, ARFGEF1, PSMA3, SC5D, ATP1A1, RAB40C, AHCYL1, GABRB2, STK35, PCDH10, GRIN2C, DPF1, MUC5AC, KIF27, USP11, LIPG, PSMA1, CARD11, ITGA4, FCSK, STX17, CD248, CYP27A1, TRIM26, ACTR2, VAV2, JOSD2, RASGRF1, ZNRF4, SCUBE1, UNC5A, FLCN, OPTN, DVL3, MAS1L, ADCY5, SNED1, GRIN2B, DOK4, CFL1, PDE4C, KCNC1, PPP2R3A, IL31RA, SNAP23, IFNAR1, SMC3, VPREB1, SLC52A1, MORC4, SLA2, RGS5, AURKA, PPP1CB, UGGT1, APOL2, SEC23A, PLPP3, WNT3A, MAFK, NCKAP1, ARSF, SYNJ1, MPP1, CNTNAP1, PROCA1, TBL3, LAMTOR3, DIAPH1, IQGAP1, CDC42, SMG1, KAT6A, COPA, ITGB5, GPR50, SEC23B, TLR8, SLC25A12, RC3H1, ATP6AP2, RGS19, TOM1, NRDC, ITGAV, CRHR1, DIO3, TRPM8, EXOC8, GNB1L, EPS8L1, SLC25A16, MAP3K5, IL17RE, GAB1, SPTB, ADAMTS5, NUF2, CDHR1, TXN2, TICAM1, AATF, PEA15, GTF2H1, DLG4, TAF3, PLAAT2, IRAK2, KIF20A, RPA1, RAD9A, BCAM, RIPK2, COPB1, LYPD5, GIT2, SEC13, ACOX1, GPR84, ITGB2, TTBK2, SHANK1, ALPG, TUBA4B, CYP26B1, PDE6B, PTK2B, CAP1, TYRO3, IRAK1BP1
Column: msb20117-s3.xls-Binding-NCBI_Gene_Symbol; msb20117-s3.xls-Ruffling-NCBI_Gene_Symbol; msb20117-s3.xls-SCV_maturation-NCBI_Gene_Symbol
Caption: Table SIII

Genes (90): ACTR3, FZD1, DLG4, PDE4C, COPB2, JOSD2, FBXO6, MYC, UGGT1, LONP1, PSMB3, TOM1, AATF, ITGA4, SAR1A, SMC3, CAV2, MUC5AC, HDAC3, ADAMTS5, GRIN2B, SCUBE1, CFL1, UNC5A, GRB7, TRAF3, IRF2BP2, IL31RA, STX17, LAMTOR3, CDC42, SYNJ1, PRPF19, STX5, TUBA4B, TRPM8, JAM2, SSH3, PPP1R10, TYRO3, MED4, MSH2, SAP30, COPG1, GNG13, TBK1, EGLN2, ATP1A1, SMG1, ATP6V1B2, MMS19, MAP3K13, PIK3R3, PLCZ1, CYP27A1, CYP26C1, NCKAP1, PSMA3, MAX, PPP2R3A, TRIM25, PLK3, WNT3A, VPS39, CAP1, AHCYL1, MYO3A, RAB5C, DIAPH1, RBX1, AKR1C4, HSD17B12, ITGB5, MPP1, ATP6AP2, RAB7A, WTAP, PFN1, DPF1, ODC1, ITGAV, PLAAT2, PIK3CG, CLDN14, CSK, ARF6, SEC13, IRAK2, PSMA1, GPR84
Column: msb20117-s3.xls-Effector_injection-NCBI_Gene_Symbol
Caption: Table SIII

Genes (60): SMC3, PPP1R10, RAB7A, JAM2, CYP27A1, IRF2BP2, LONP1, DIAPH1, TRPM8, COPG1, FZD1, TRIM25, AKR1C4, ITGA4, NCKAP1, FBXO6, CLDN14, CAP1, ADAMTS5, STX5, PIK3CG, MED4, ATP6AP2, MSH2, SAR1A, ATP1A1, SCUBE1, ATP6V1B2, VPS39, COPB2, HSD17B12, PSMA1, SAP30, MAX, PFN1, CDC42, PDE4C, SMG1, TRAF3, DPF1, ITGAV, TOM1, ODC1, CSK, HDAC3, ITGB5, MAP3K13, PRPF19, MYC, GNG13, CYP26C1, TYRO3, GRIN2B, STX17, RAB5C, CFL1, DLG4, RBX1, ACTR3, IRAK2
Column: msb20117-s3.xls-Membrane_closure-NCBI_Gene_Symbol
Caption: Table SIII

Paper: PMC3094068
